Paper: PMC7239438
Gene lists read by software from the paper's tables and supplementary files (Rummagene). Names were converted to human gene symbols, whatever the organism studied; row order is not kept.

Column: pntd.0008247.s002.doc-0-Gene
Caption: although few SNPs were already extensively evaluated and consensus estimates were calculated in meta-analysis (**S1 Table**)  Summary of candidate genes of immune response in the case-controls studies in Leprosy.(DOC)  Click here for additional data file
Genes (8): IFNG IL23R IL6 LRRK2 NOD2 TLR1 TNF TYK2
